Paper: PMC8825795
Source: Rummagene, which extracts columns of genes from supplementary tables. Genes are given as human symbols even where the study used another organism, and not in the table's order.

Column: 41598_2022_Article_6071.nxml--Panel_for_young_individuals
Caption: related to age irrespective of time after exposure was identified. Consequently, a panel of **2**  Panels of biomarker candidates in plasma for 131I exposure of young and adult individuals, respectively. The panel consists of the 20 proteins with the highest increased expression for each age groupProteinsANXA1CMPK1DHTKD1EEF1A1EZRHIST1H1EHIST1H2BAHistone H2A type 3Histone H3.1HNRNPA2B1HNRNPCHNRNPKLMNANPM1NRIF1PGAM1PIGRPPP1R7PRDX4VCP
Genes (16): NPM1 COPS4 PRDX4 RGS18 SPRR1A ANXA1 CA2 DSG4 CA1 ACTA2 CORO1A PFN1 ACTB XK TPM4 CPS1

Column: 41598_2022_Article_6071.nxml--Unnamed_4
Genes (17): LMNA VCP EEF1A1 NPM1 CMPK1 H1-4 PIGR HNRNPA2B1 HNRNPC PPP1R7 DHTKD1 HNRNPK EZR PGAM1 H2BC1 PRDX4 ANXA1
